Paper: PMC5940770 (part 44 of 49)
Gene lists read by software from the paper's tables and supplementary files (Rummagene). Names were converted to human gene symbols, whatever the organism studied; row order is not kept.

Column: 41598_2018_25357_MOESM4_ESM.xlsx-Pathway_database-Unnamed_1040
Caption: we queried the induced DE genes in the MSigDB database32. Nine of the top 1**5**  Supplementary table 5
Genes (18): TSFM LASP1 RYR1 RGS19 NOTCH3 SUPT5H SURF6 PROCR LANCL2 POU1F1 SECTM1 SSH2 NOD2 ZIC3 RPF1 SORBS1 SYCE2 TPST1

Column: 41598_2018_25357_MOESM4_ESM.xlsx-Pathway_database-Unnamed_1041
Caption: we queried the induced DE genes in the MSigDB database32. Nine of the top 1**5**  Supplementary table 5
Genes (18): ZMYM3 RPL10L POU2AF1 SUV39H1 NOTCH1 ST13 S1PR3 SELL LCK RGS3 LAPTM5 SYMPK TSG101 NOTCH4 SUPV3L1 TPST2 PROM1 SORBS3

Column: 41598_2018_25357_MOESM4_ESM.xlsx-Pathway_database-Unnamed_1042
Caption: we queried the induced DE genes in the MSigDB database32. Nine of the top 1**5**  Supplementary table 5
Genes (18): SORL1 SYCP1 TPTE SUV39H2 SELP NOTCH2 ST14 RHOT1 RPL11 NOX4 TSPAN7 LCP1 S1PR4 ZMYM4 POU2F2 LARGE1 SYNRG PRRG1

Column: 41598_2018_25357_MOESM4_ESM.xlsx-Pathway_database-Unnamed_1043
Caption: we queried the induced DE genes in the MSigDB database32. Nine of the top 1**5**  Supplementary table 5
Genes (18): NPC1 POU2F3 TRAF6 NPBWR1 PRRG2 SPN TAF1 SYNCRIP SELPLG ST3GAL6 LAT SBF1 RHOT2 RPL3 SUZ12 TSPAN8 LDHA ZMYM6

Column: 41598_2018_25357_MOESM4_ESM.xlsx-Pathway_database-Unnamed_1044
Caption: we queried the induced DE genes in the MSigDB database32. Nine of the top 1**5**  Supplementary table 5
Genes (17): LAT2 RPL35 NPFFR2 RIC8B TAF10 TADA2A POU4F1 SYCE1 ZNF256 SCARB2 SELENOS NPBWR2 PRSS21 ST8SIA2 TRAF7 SRCIN1 LDHB

Column: 41598_2018_25357_MOESM4_ESM.xlsx-Pathway_database-Unnamed_1045
Caption: we queried the induced DE genes in the MSigDB database32. Nine of the top 1**5**  Supplementary table 5
Genes (18): NPFF TADA3 PRSS8 SYCE2 ST8SIA3 SCARF1 SSPN ZNF267 TRAK1 LAX1 RINT1 NPHS1 SEMA4F TSSK2 TAF11 POU4F2 LDHD RPL36

Column: 41598_2018_25357_MOESM4_ESM.xlsx-Pathway_database-Unnamed_1046
Caption: we queried the induced DE genes in the MSigDB database32. Nine of the top 1**5**  Supplementary table 5
Genes (18): TSSK3 TRAT1 LDLRAP1 ST8SIA4 SYMPK TAF1A TAF12 SENP2 ZNF384 NPFFR2 POU5F1 PSCA NPHS2 RNF139 LAYN SSTR1 RPP14 SCN2B

Column: 41598_2018_25357_MOESM4_ESM.xlsx-Pathway_database-Unnamed_1047
Caption: we queried the induced DE genes in the MSigDB database32. Nine of the top 1**5**  Supplementary table 5
Genes (18): STAT1 TAF1C RNF144A SERINC3 TAF13 LECT2 POU6F2 NPM1 NPLOC4 RPP30 SCN4B TSSK4 TRIB1 LBR SSTR2 SYNRG ZNF45 PSEN1

Column: 41598_2018_25357_MOESM4_ESM.xlsx-Pathway_database-Unnamed_1048
Caption: we queried the induced DE genes in the MSigDB database32. Nine of the top 1**5**  Supplementary table 5
Genes (18): TAF2 TRIB2 NPY1R RNF19A TAF1 TAF1L PSEN2 SSTR3 LETM1 RPP38 SCN8A LCK TSSK6 NPR2 SGCB ZNF675 STK10 PPAN

Column: 41598_2018_25357_MOESM4_ESM.xlsx-Pathway_database-Unnamed_1049
Caption: we queried the induced DE genes in the MSigDB database32. Nine of the top 1**5**  Supplementary table 5
Genes (18): PSENEN STK11 SCNN1G ZNF7 RNF32 TTC1 TAF10 PPARA SGCE LGALS1 NPY2R RPP40 NPY LCT TRIM23 TAF4 SSTR4 TAF2

Column: 41598_2018_25357_MOESM4_ESM.xlsx-Pathway_database-Unnamed_1050
Caption: we queried the induced DE genes in the MSigDB database32. Nine of the top 1**5**  Supplementary table 5
Genes (17): RPGR LDLR RPS19 SGMS1 STK16 TAF5 TAF11 TTF2 PSMG1 LGALS3 NPY5R NPY1R SCTR TRNAU1AP PPARD ZNF74 SSTR5

Column: 41598_2018_25357_MOESM4_ESM.xlsx-Pathway_database-Unnamed_1051
Caption: we queried the induced DE genes in the MSigDB database32. Nine of the top 1**5**  Supplementary table 5
Genes (16): PTAFR SGMS2 TAF6 PPARG STK17A TAF12 SDC1 TTN LGALS4 TSC1 RPS19BP1 RPGRIP1L NPY2R TAF5L ST14 LDLRAP1

Column: 41598_2018_25357_MOESM4_ESM.xlsx-Pathway_database-Unnamed_1052
Caption: we queried the induced DE genes in the MSigDB database32. Nine of the top 1**5**  Supplementary table 5
Genes (16): RPL10 LGTN STK17B NRAP PTCH1 TUFM RPS3A SDCBP TAF6L TAF13 ST3GAL5 TSFM SIGLEC6 PPARGC1A LEMD3 NPY5R

Column: 41598_2018_25357_MOESM4_ESM.xlsx-Pathway_database-Unnamed_1053
Caption: we queried the induced DE genes in the MSigDB database32. Nine of the top 1**5**  Supplementary table 5
Genes (17): TAF7 SDHC LHCGR RPL13A LETM1 NRSN1 WHR1 NR1H4 TAF8 RPS6 TUSC3 PPARGC1B SIGLEC7 PTCH2 TAF2 STAB1 TSG101

Column: 41598_2018_25357_MOESM4_ESM.xlsx-Pathway_database-Unnamed_1054
Caption: we queried the induced DE genes in the MSigDB database32. Nine of the top 1**5**  Supplementary table 5
Genes (16): NRXN1 RPL15 TAF9 TAF8 STK3 LIMK1 SIGLEC8 STAB2 TWF1 RPS6KA2 TSPAN7 TAF4 PTGER1 LGALS3 NR1I2 SEC22C

Column: 41598_2018_25357_MOESM4_ESM.xlsx-Pathway_database-Unnamed_1055
Caption: we queried the induced DE genes in the MSigDB database32. Nine of the top 1**5**  Supplementary table 5
Genes (17): STBD1 STK36 SEC62 TSPAN8 SIGMAR1 LIMK2 TARBP1 PTGER2 RPL27 TXK RPS6KA4 PPEF1 NR1I3 NRXN3 LGALS4 TAF9 TAF5

Column: 41598_2018_25357_MOESM4_ESM.xlsx-Pathway_database-Unnamed_1056
Caption: we queried the induced DE genes in the MSigDB database32. Nine of the top 1**5**  Supplementary table 5
Genes (16): TYK2 TARBP2 RPL3L SECTM1 NTNG1 LGR5 SIRPB1 PTGER3 TAF6 LIPA TAMM41 RPS6KA5 STEAP1 NR2E3 PPEF2 STK38

Column: 41598_2018_25357_MOESM4_ESM.xlsx-Pathway_database-Unnamed_1057
Caption: we queried the induced DE genes in the MSigDB database32. Nine of the top 1**5**  Supplementary table 5
Genes (17): SELL NTNG2 RPS7 TAP2 STK38L SIT1 NR2F1 LLGL1 PPIG UBA3 PTGFR TARDBP TAF6L STIM1 TSSK2 RPL7A LHCGR

Column: 41598_2018_25357_MOESM4_ESM.xlsx-Pathway_database-Unnamed_1058
Caption: we queried the induced DE genes in the MSigDB database32. Nine of the top 1**5**  Supplementary table 5
Genes (17): LIFR SELP PPM1B SLC10A1 NR2F2 TAF7 PTGIR TBP UBA52 TAPBP RPSA STOM TSSK3 NTRK1 LMAN1 RPL9 STK4

Column: 41598_2018_25357_MOESM4_ESM.xlsx-Pathway_database-Unnamed_1059
Caption: we queried the induced DE genes in the MSigDB database32. Nine of the top 1**5**  Supplementary table 5
Genes (17): RRAGA LMAN2L PPM1D NR2F6 FYRD1 SELPLG PTH1R TAS2R16 LILRA3 RPN1 TSSK4 STX12 NTRK2 TAF8 UBB SLC10A2 STMN1

Column: 41598_2018_25357_MOESM4_ESM.xlsx-Pathway_database-Unnamed_1060
Caption: we queried the induced DE genes in the MSigDB database32. Nine of the top 1**5**  Supplementary table 5
Genes (17): UBE2A STX1B RRAGC LMO7 STOM TAF9 SELENOS TBX10 RPN2 PTH2R LILRB1 SLC11A1 PPM1G NR3C1 NTRK3 TSSK6 TBCC

Column: 41598_2018_25357_MOESM4_ESM.xlsx-Pathway_database-Unnamed_1061
Caption: we queried the induced DE genes in the MSigDB database32. Nine of the top 1**5**  Supplementary table 5
Genes (16): STX2 RPS11 PTK7 LILRB2 TBX19 TBCD SLC11A2 SEMA4F STRADA NR3C2 TTC1 RRAGD TAMM41 PPM1M NTSR1 UBE2B

Column: 41598_2018_25357_MOESM4_ESM.xlsx-Pathway_database-Unnamed_1062
Caption: we queried the induced DE genes in the MSigDB database32. Nine of the top 1**5**  Supplementary table 5
Genes (17): LONP1 TAP2 NTSR2 RPS3A SLC12A2 TBCE PPME1 NR4A1 TTF2 STRADB PTPRA STX3 SENP2 LILRB3 UBE2C RREB1 TBX2

Column: 41598_2018_25357_MOESM4_ESM.xlsx-Pathway_database-Unnamed_1063
Caption: we queried the induced DE genes in the MSigDB database32. Nine of the top 1**5**  Supplementary table 5
Genes (17): RPS4X NR4A3 TBX21 RRP1 UBE2D1 SERINC3 TTN TBP SLC12A3 LONP2 PPP1CA PTPRB NUMB LIMA1 STT3A STX4 TAPBP

Column: 41598_2018_25357_MOESM4_ESM.xlsx-Pathway_database-Unnamed_1064
Caption: we queried the induced DE genes in the MSigDB database32. Nine of the top 1**5**  Supplementary table 5
Genes (17): PPP1R17 NRG2 LMAN1 TCHP RRP1B STT3B SLC12A4 PTPRC UBE2D2 TUFM NUP107 SGCB LPCAT1 TAS2R16 STX8 RPS7 TBX22

Column: 41598_2018_25357_MOESM4_ESM.xlsx-Pathway_database-Unnamed_1065
Caption: we queried the induced DE genes in the MSigDB database32. Nine of the top 1**5**  Supplementary table 5
Genes (17): RRBP1 PPP1R8 TBCC NUP133 PTPRCAP UBE2D3 SGCE SYK LPGAT1 TCOF1 TUSC3 NRGN LMAN2L RRP9 TBX3 STUB1 SLC12A6

Column: 41598_2018_25357_MOESM4_ESM.xlsx-Pathway_database-Unnamed_1066
Caption: we queried the induced DE genes in the MSigDB database32. Nine of the top 1**5**  Supplementary table 5
Genes (17): SLC12A7 SGMS1 PTPRD RRP1B TBCD TWF1 NUP153 LRIT1 LMNB1 TDG TBX5 RSF1 NRP1 SYNGR1 STX12 PPP2CA UBE2E1

Column: 41598_2018_25357_MOESM4_ESM.xlsx-Pathway_database-Unnamed_1067
Caption: we queried the induced DE genes in the MSigDB database32. Nine of the top 1**5**  Supplementary table 5
Genes (17): RSPH1 SYNGR2 IRAG2 NRTN SLC12A9 LMTK2 SGMS2 PPP2CB TBCE NUP160 TEP1 PTPRF SUFU TCEAL1 RSAD2 TXK UBE2E2

Column: 41598_2018_25357_MOESM4_ESM.xlsx-Pathway_database-Unnamed_1068
Caption: we queried the induced DE genes in the MSigDB database32. Nine of the top 1**5**  Supplementary table 5
Genes (17): PPP2R1A SLC13A2 SIGLEC6 UBE2G1 SUMO1 ELOC PTPRG RTCA TERF2 NUP214 LRP2 SYNGR3 TBP TYK2 NSMAF LNPEP RTN1

Column: 41598_2018_25357_MOESM4_ESM.xlsx-Pathway_database-Unnamed_1069
Caption: we queried the induced DE genes in the MSigDB database32. Nine of the top 1**5**  Supplementary table 5
Genes (16): ELOB NTF3 PPP2R2A SLC13A4 SUPT16H SYPL1 NUP50 UBE2G2 LRPPRC TCHP TERF2IP RTN4 PTPRH UBA3 LPAR2 SIGLEC7

Column: 41598_2018_25357_MOESM4_ESM.xlsx-Pathway_database-Unnamed_1070
Caption: we queried the induced DE genes in the MSigDB database32. Nine of the top 1**5**  Supplementary table 5
Genes (17): ELOA PTPRJ SIGLEC8 SLC14A1 PPP2R3A RTN4R UBE2H NUP54 NTRK1 SYTL1 SURF1 TERT TCOF1 UBA52 RUVBL1 LPAR3 DRC3

Column: 41598_2018_25357_MOESM4_ESM.xlsx-Pathway_database-Unnamed_1071
Caption: we queried the induced DE genes in the MSigDB database32. Nine of the top 1**5**  Supplementary table 5
Genes (16): TDG LRRFIP1 PTPRK RUVBL2 SIGMAR1 SLC14A2 UBE2I LPAR4 PPP2R3B SYTL2 UBB NTRK2 SYK TFB2M NUP62 ELOA2

Column: 41598_2018_25357_MOESM4_ESM.xlsx-Pathway_database-Unnamed_1072
Caption: we queried the induced DE genes in the MSigDB database32. Nine of the top 1**5**  Supplementary table 5
Genes (17): TFIP11 UBE2K NTRK3 NUP88 TCERG1 PTPRM UBE2A SIRPB1 SYT1 LST1 SYTL4 ADGRL1 PTPA RYR1 RXRA TEP1 SLC15A1

Column: 41598_2018_25357_MOESM4_ESM.xlsx-Pathway_database-Unnamed_1073
Caption: we queried the induced DE genes in the MSigDB database32. Nine of the top 1**5**  Supplementary table 5
Genes (17): RXRB SYVN1 SLC15A2 LYN NTSR1 TCF12 PTPRN UBE2L3 TERF2 PPP2R5C NUP98 UBE2B SIT1 TGOLN2 TAAR5 ADGRL2 S100A1

Column: 41598_2018_25357_MOESM4_ESM.xlsx-Pathway_database-Unnamed_1074
Caption: we queried the induced DE genes in the MSigDB database32. Nine of the top 1**5**  Supplementary table 5
Genes (17): LYST TACR1 TAF1 TERF2IP ADGRL3 NUTF2 PTPRN2 SLC16A1 UBE2N TCF15 S100A12 THAP2 SLC10A1 PPP4R2 UBE2C S100A11 NUDT4

Column: 41598_2018_25357_MOESM4_ESM.xlsx-Pathway_database-Unnamed_1075
Caption: we queried the induced DE genes in the MSigDB database32. Nine of the top 1**5**  Supplementary table 5
Genes (17): UBE2D1 TAOK3 S100A7 PTPRO LRIT1 S100A6 MACF1 PPP5C NXT1 TERT TACR2 NUP62 THRAP3 SLC10A2 SLC16A2 TCF19 UBE2V1

Column: 41598_2018_25357_MOESM4_ESM.xlsx-Pathway_database-Unnamed_1076
Caption: we queried the induced DE genes in the MSigDB database32. Nine of the top 1**5**  Supplementary table 5
Genes (17): IRAG2 SAC3D1 PTPRS S100A7 TACR3 TIMELESS UBE2V2 NUP85 SLC16A3 SLC11A1 PPP6C TFB2M TAPBP OCA2 UBE2D2 MAD2L1BP TCF25

Column: 41598_2018_25357_MOESM4_ESM.xlsx-Pathway_database-Unnamed_1077
Caption: we queried the induced DE genes in the MSigDB database32. Nine of the top 1**5**  Supplementary table 5
Genes (16): TCF3 SLC16A4 OGT PPT1 LRP1 MADD SACM1L OLR1 PTPRT S100B SLC11A2 TFIP11 TACSTD2 TIMM10 UBE2D3 UBE3A

Column: 41598_2018_25357_MOESM4_ESM.xlsx-Pathway_database-Unnamed_1078
Caption: we queried the induced DE genes in the MSigDB database32. Nine of the top 1**5**  Supplementary table 5
Genes (17): TIMM13 SLC16A5 SARDH TGOLN2 TAS2R16 SLC12A2 TCF4 S100P PTPRU PQBP1 MAGEC2 UBE2E1 UBE3C OMP TBCA OPA1 LRP12

Column: 41598_2018_25357_MOESM4_ESM.xlsx-Pathway_database-Unnamed_1079
Caption: we queried the induced DE genes in the MSigDB database32. Nine of the top 1**5**  Supplementary table 5
Genes (17): TBXA2R PRDM1 PTPRZ1 SARS2 OPHN1 OPCML SLC12A3 TIMM17A S100PBP THAP2 MAGEE1 UBE2E2 LRP3 TCF7 UBE4A SLC16A6 TBCC

Column: 41598_2018_25357_MOESM4_ESM.xlsx-Pathway_database-Unnamed_1080
Caption: we queried the induced DE genes in the MSigDB database32. Nine of the top 1**5**  Supplementary table 5
Genes (16): UBE2G1 TIMM17B SLC16A7 TCF7L2 THRAP3 SLC12A4 OPN1LW TBCD SART1 PRDM4 LRP5 TCIRG1 UBE4B MAGT1 CAVIN1 SAFB

Column: 41598_2018_25357_MOESM4_ESM.xlsx-Pathway_database-Unnamed_1081
Caption: we queried the induced DE genes in the MSigDB database32. Nine of the top 1**5**  Supplementary table 5
Genes (16): OPN1MW SAMHD1 TCFL5 TIMM23 TBCE UBL4A NECTIN2 TIMELESS CRIPTO UBE2G2 SLC12A6 SASS6 MAL PRDX4 LRP6 SLC16A8

Column: 41598_2018_25357_MOESM4_ESM.xlsx-Pathway_database-Unnamed_1082
Caption: we queried the induced DE genes in the MSigDB database32. Nine of the top 1**5**  Supplementary table 5
Genes (16): LRPAP1 SAP18 FYRD1 PREB UBE2H TEK OPN1SW TIMM44 UBQLN3 SLC12A7 MALL SLC17A1 TIMM10 TDG NECTIN3 SCG5

Column: 41598_2018_25357_MOESM4_ESM.xlsx-Pathway_database-Unnamed_1083
Caption: we queried the induced DE genes in the MSigDB database32. Nine of the top 1**5**  Supplementary table 5
Genes (16): SCIN UBE2I LRRC32 TEAD4 TCAP TFRC RAB13 SLC12A9 SAP30 SLC17A2 MALT1 TIMM13 TIMM50 UBR3 PRIM1 OPN3

Column: 41598_2018_25357_MOESM4_ESM.xlsx-Pathway_database-Unnamed_1084
Caption: we queried the induced DE genes in the MSigDB database32. Nine of the top 1**5**  Supplementary table 5
Genes (17): SLC17A3 RAB14 SLC13A2 TIMM8B SAP30BP OPN4 TGFBR1 SCLY TEP1 LRRC4C TIMM17A UBR5 ELOB UBE2K OPRD1 PRIM2 MAN1A1

Column: 41598_2018_25357_MOESM4_ESM.xlsx-Pathway_database-Unnamed_1085
Caption: we queried the induced DE genes in the MSigDB database32. Nine of the top 1**5**  Supplementary table 5
Genes (17): MAN1B1 SATB1 SCO1 PRKAA1 CRIPTO UCHL1 LSR TIMM17B TGM3 SLC17A4 SLC13A4 TIMM9 OPRK1 UBE2L3 OPRD1 TERF2 RAB22A

Column: 41598_2018_25357_MOESM4_ESM.xlsx-Pathway_database-Unnamed_1086
Caption: we queried the induced DE genes in the MSigDB database32. Nine of the top 1**5**  Supplementary table 5
Genes (17): PRKAA2 SCAF11 LST1 TERF2IP TINF2 SLC17A5 TIMM23 SLC14A1 UBE2N OPRK1 TESK2 THBD RAB26 OPRL1 MAN1C1 SCO2 UFD1

Column: 41598_2018_25357_MOESM4_ESM.xlsx-Pathway_database-Unnamed_1087
Caption: we queried the induced DE genes in the MSigDB database32. Nine of the top 1**5**  Supplementary table 5
Genes (17): SCRN1 SLC17A7 THY1 TIMM44 LTB4R TIPIN OPRM1 RAB35 PRKACB OPRL1 TERT MAOB SCP2 SLC14A2 UGGT1 TGFB1 UBE2V1

Column: 41598_2018_25357_MOESM4_ESM.xlsx-Pathway_database-Unnamed_1088
Caption: we queried the induced DE genes in the MSigDB database32. Nine of the top 1**5**  Supplementary table 5
Genes (17): OPRM1 OPTN MAP1LC3A SLC15A1 RAB5B TFAM SLC18A2 TMED10 TIE1 SDAD1 PRKAG1 SCYL3 TIMM50 TGFBR1 LTB4R2 UBE2V2 UHMK1

Column: 41598_2018_25357_MOESM4_ESM.xlsx-Pathway_database-Unnamed_1089
Caption: we queried the induced DE genes in the MSigDB database32. Nine of the top 1**5**  Supplementary table 5
Genes (16): PRKAR1A SLC18A3 TJP1 TMED2 UHRF2 OR10J1 UBE3A TIMM8B RAMP1 TFAP2A MAP1LC3B SDHA SLC15A2 LTC4S TGM3 SENP1

Column: 41598_2018_25357_MOESM4_ESM.xlsx-Pathway_database-Unnamed_1090
Caption: we queried the induced DE genes in the MSigDB database32. Nine of the top 1**5**  Supplementary table 5
Genes (16): UBE3C TIMM9 TLR1 PRKCB ULK1 RAMP2 SENP2 NDC1 SLC16A1 MAP1LC3C SLC19A1 TGM5 LTK TFAP2B SDHB OR1D2

Column: 41598_2018_25357_MOESM4_ESM.xlsx-Pathway_database-Unnamed_1091
Caption: we queried the induced DE genes in the MSigDB database32. Nine of the top 1**5**  Supplementary table 5
Genes (16): UPF1 RAMP3 SPMAP2 LY6E MAP1S SDHC TINF2 PRKCD SENP7 SLC16A2 OR1D4 SLC1A1 TMPO TLR2 UBE4A TFAP2C

Column: 41598_2018_25357_MOESM4_ESM.xlsx-Pathway_database-Unnamed_1092
Caption: we queried the induced DE genes in the MSigDB database32. Nine of the top 1**5**  Supplementary table 5
Genes (17): OR1E2 SDHD PRKCE RAPGEF6 TFAP4 SEPSECS TIPIN TMPRSS3 SLC1A4 OR1D5 TIMM50 LY75 SLC16A3 USP25 UBE4B TLR3 MAP2K7

Column: 41598_2018_25357_MOESM4_ESM.xlsx-Pathway_database-Unnamed_1093
Caption: we queried the induced DE genes in the MSigDB database32. Nine of the top 1**5**  Supplementary table 5
Genes (16): TFB2M LY86 PRKCG TLR4 OR3A2 SLC16A4 UBL4A CAVIN2 RASA3 USP33 MAP3K11 TIMP1 OR1E2 TMX1 SLC1A5 TMED10

Column: 41598_2018_25357_MOESM4_ESM.xlsx-Pathway_database-Unnamed_1094
Caption: we queried the induced DE genes in the MSigDB database32. Nine of the top 1**5**  Supplementary table 5
Genes (16): SEC14L1 SLC16A5 MAP3K12 SLC1A6 TFCP2 OR52A1 RASGRP4 PRKCH USP7 TLR6 OR3A2 LY96 TJP1 UBQLN3 TNKS TMED2

Column: 41598_2018_25357_MOESM4_ESM.xlsx-Pathway_database-Unnamed_1095
Caption: we queried the induced DE genes in the MSigDB database32. Nine of the top 1**5**  Supplementary table 5
Genes (17): MAP3K13 UBR3 TLK1 TNNC1 SERGEF TFDP1 TM4SF1 SLC20A1 UST RCE1 SLC16A6 PRKCI SEC22A LYN NDC1 ORAI1 OR52A1

Column: 41598_2018_25357_MOESM4_ESM.xlsx-Pathway_database-Unnamed_1096
Caption: we queried the induced DE genes in the MSigDB database32. Nine of the top 1**5**  Supplementary table 5
Genes (17): TMPO RDH8 SEC22C SLC16A7 SERPINA3 OSMR TGFB1 TM4SF4 TNNI3 ORMDL1 UBR5 SLC20A2 VCP MAP3K8 TLK2 PRKCZ LYPD3

Column: 41598_2018_25357_MOESM4_ESM.xlsx-Pathway_database-Unnamed_1097
Caption: we queried the induced DE genes in the MSigDB database32. Nine of the top 1**5**  Supplementary table 5
Genes (17): TLN1 RGMB SERTAD2 MAP4K2 SEC23A PRKD1 TM4SF5 VCPIP1 OSTF1 TNNT2 LYVE1 TGFB1I1 SLC16A8 OSMR UCHL1 SLC22A1 TMPRSS3

Column: 41598_2018_25357_MOESM4_ESM.xlsx-Pathway_database-Unnamed_1098
Caption: we queried the induced DE genes in the MSigDB database32. Nine of the top 1**5**  Supplementary table 5
Genes (17): TM7SF2 SLC17A1 MAP4K5 OSTC SERTAD3 SLC22A11 SEC23IP UFD1 TGFBR1 RGR OTUD7B VHL M6PR PRKD3 TNP1 TMX1 TLN2

Column: 41598_2018_25357_MOESM4_ESM.xlsx-Pathway_database-Unnamed_1099
Caption: we queried the induced DE genes in the MSigDB database32. Nine of the top 1**5**  Supplementary table 5
Genes (17): SLC22A12 SESN1 PRKDC MAPK12 OTX2 TM9SF2 UGGT1 SLC17A2 RGS1 SEC61B TGFBRAP1 TLR1 VRK1 OTOF TOMM22 MADD TNKS

Column: 41598_2018_25357_MOESM4_ESM.xlsx-Pathway_database-Unnamed_1100
Caption: we queried the induced DE genes in the MSigDB database32. Nine of the top 1**5**  Supplementary table 5
Genes (17): SLC22A13 OXA1L MAPK14 TLR3 VRK2 MAEA TMBIM6 TGIF1 SET TNNC1 OXGR1 RGS19 SLC17A3 UHMK1 TOMM34 SEC62 PRKG1

Column: 41598_2018_25357_MOESM4_ESM.xlsx-Pathway_database-Unnamed_1101
Caption: we queried the induced DE genes in the MSigDB database32. Nine of the top 1**5**  Supplementary table 5
Genes (17): WARS1 OXSR1 SLC22A14 UHRF2 RHAG SLC17A4 TMEM11 SETX TNNI3 OXGR1 MAGEA1 TLR4 THG1L MAPK8IP1 PRKG2 SEC63 TOP1

Column: 41598_2018_25357_MOESM4_ESM.xlsx-Pathway_database-Unnamed_1102
Caption: we queried the induced DE genes in the MSigDB database32. Nine of the top 1**5**  Supplementary table 5
Genes (17): ULK1 RXYLT1 OXTR SLC17A5 MAGEE1 PRKX THRA SECTM1 TOP2A SF1 WASF1 TLR6 TNNT2 RHBDL1 OXT MAPK8IP2 SLC22A16

Column: 41598_2018_25357_MOESM4_ESM.xlsx-Pathway_database-Unnamed_1103
Caption: we queried the induced DE genes in the MSigDB database32. Nine of the top 1**5**  Supplementary table 5
Genes (15): TMPRSS11D SF3A1 RHBG MAPK8IP3 THRAP3 MAGI1 TNP1 SLC17A7 WASF3 TOP2B UPF1 P2RX1 TLR7 SELP SLC67A1

Column: 41598_2018_25357_MOESM4_ESM.xlsx-Pathway_database-Unnamed_1104
Caption: we queried the induced DE genes in the MSigDB database32. Nine of the top 1**5**  Supplementary table 5
Genes (16): SLC18A2 TLR8 RHCE TOMM22 WFDC2 MAPRE1 USP25 SELENOS TOPBP1 TMPRSS11E PRMT1 MAGT1 SF3A2 TIAL1 SLC22A2 P2RX3

Column: 41598_2018_25357_MOESM4_ESM.xlsx-Pathway_database-Unnamed_1105
Caption: we queried the induced DE genes in the MSigDB database32. Nine of the top 1**5**  Supplementary table 5
Genes (16): SEMA3B TLR9 TMPRSS2 SLC22A3 MAL SLC18A3 RHCG TOMM34 MAPT NSD3 P2RX4 SF3A3 USP33 TIMELESS TOPORS PRMT2

Column: 41598_2018_25357_MOESM4_ESM.xlsx-Pathway_database-Unnamed_1106
Caption: we queried the induced DE genes in the MSigDB database32. Nine of the top 1**5**  Supplementary table 5
Genes (16): WNK1 TINF2 SLC22A4 PRMT5 USP7 TOP1 MARK1 TP53 TM4SF4 TNFRSF10C SEMA4F MALL SLC19A1 P2RX5 RHD SF3B2

Column: 41598_2018_25357_MOESM4_ESM.xlsx-Pathway_database-Unnamed_1107
Caption: we queried the induced DE genes in the MSigDB database32. Nine of the top 1**5**  Supplementary table 5
Genes (15): WNK2 UST P2RX6 TOP2A TM4SF5 MARK4 SLC22A6 SLC1A1 SF3B3 TIPIN TNFRSF13B PRMT7 RHO TP53BP1 MAN1A2

Column: 41598_2018_25357_MOESM4_ESM.xlsx-Pathway_database-Unnamed_1108
Caption: we queried the induced DE genes in the MSigDB database32. Nine of the top 1**5**  Supplementary table 5
Genes (15): TK1 P2RX7 MAN1B1 SF3B4 TPM1 RHOB NDC1 TNFRSF1A WNK3 TOP2B VCP MARS2 SLC22A7 SLC1A4 PRMT8

Column: 41598_2018_25357_MOESM4_ESM.xlsx-Pathway_database-Unnamed_1109
Caption: we queried the induced DE genes in the MSigDB database32. Nine of the top 1**5**  Supplementary table 5
Genes (15): VCPIP1 TMPRSS11E TPM2 PRPF18 MBNL1 RIC8B SGMS1 MAN1C1 SLC22A8 TK2 WNK4 SLC1A5 TNFRSF25 TOPBP1 P2RY1

Column: 41598_2018_25357_MOESM4_ESM.xlsx-Pathway_database-Unnamed_1110
Caption: we queried the induced DE genes in the MSigDB database32. Nine of the top 1**5**  Supplementary table 5
Genes (16): MBTPS1 SLC1A6 MAP1LC3A VHL TOPORS P2RY11 TNFRSF4 SLC23A1 TPM3 TMPRSS6 WWP1 SH3BGRL PRPF3 RIN1 TLE1 SERINC1

Column: 41598_2018_25357_MOESM4_ESM.xlsx-Pathway_database-Unnamed_1111
Caption: we queried the induced DE genes in the MSigDB database32. Nine of the top 1**5**  Supplementary table 5
Genes (16): SLC23A2 WWP2 TP53 TMSB4Y MCAT SH3BP4 TNFRSF9 RIT1 P2RY2 SLC20A1 VRK1 TPM4 PRPF31 MAP1LC3B TLK1 SERP1

Column: 41598_2018_25357_MOESM4_ESM.xlsx-Pathway_database-Unnamed_1112
Caption: we queried the induced DE genes in the MSigDB database32. Nine of the top 1**5**  Supplementary table 5
Genes (15): TPR P2RY4 XPNPEP1 TNFRSF8 TP53BP1 SLC24A1 TNFSF10 VRK2 PRP4K SLC20A2 SERPINB6 MCF2 TLK2 MAP1LC3C RIT2

Column: 41598_2018_25357_MOESM4_ESM.xlsx-Pathway_database-Unnamed_1113
Caption: we queried the induced DE genes in the MSigDB database32. Nine of the top 1**5**  Supplementary table 5
Genes (16): WARS1 SLC25A11 TPT1 TMF1 TPM1 MCL1 PRPF6 SLC22A1 SIK1 TNFSF12 MAP3K12 SERPINB8 TNFSF15 P2RY6 RND1 YARS1

Column: 41598_2018_25357_MOESM4_ESM.xlsx-Pathway_database-Unnamed_1114
Caption: we queried the induced DE genes in the MSigDB database32. Nine of the top 1**5**  Supplementary table 5
Genes (17): SERPINB9 SLC22A11 TPX2 TNF SIN3A TNFSF15 SLC25A13 MAP4K2 PAFAH1B1 RNPEP MCM3AP WASF1 YBX2 TPM2 TNIP1 PRPF8 PAG1

Column: 41598_2018_25357_MOESM4_ESM.xlsx-Pathway_database-Unnamed_1115
Caption: we queried the induced DE genes in the MSigDB database32. Nine of the top 1**5**  Supplementary table 5
Genes (17): TNFSF4 TPM3 TNFRSF1A TNK1 MCRS1 SIRT6 MAPT WASF3 PRSS2 PAG1 YES1 ROBO1 TRAPPC4 PALM SLC25A14 SLC22A12 SERPINH1

Column: 41598_2018_25357_MOESM4_ESM.xlsx-Pathway_database-Unnamed_1116
Caption: we queried the induced DE genes in the MSigDB database32. Nine of the top 1**5**  Supplementary table 5
Genes (17): SET TNFSF8 TRIM23 TNK2 SLC22A13 PARD3 MDFI PAK1 ROM1 TPM4 TNFSF13 MAP3K20 WASL MARCKSL1 SLC25A15 PRSS3 SLC29A2

Column: 41598_2018_25357_MOESM4_ESM.xlsx-Pathway_database-Unnamed_1117
Caption: we queried the induced DE genes in the MSigDB database32. Nine of the top 1**5**  Supplementary table 5
Genes (17): MDH1 ROR1 SLC22A14 TPR PARD6A TPBG WFDC2 MARCO ZFYVE9 TNKS SLC30A9 SFTPD SLC25A17 TNP1 PSEN1 PAK2 TRIM27

Column: 41598_2018_25357_MOESM4_ESM.xlsx-Pathway_database-Unnamed_1118
Caption: we queried the induced DE genes in the MSigDB database32. Nine of the top 1**5**  Supplementary table 5
Genes (17): ZMPSTE24 PSEN2 TPT1 TPO SLC25A3 SGCA NSD3 PAK4 TOP2A MAS1 ME1 ROR2 SLC22A16 TRPC4AP PARD6B TNP1 NHERF2

Column: 41598_2018_25357_MOESM4_ESM.xlsx-Pathway_database-Unnamed_1119
Caption: we queried the induced DE genes in the MSigDB database32. Nine of the top 1**5**  Supplementary table 5
Genes (16): SLFN11 TP53 TNXB TPX2 ROS1 PSENEN SLC25A4 TPSG1 MATR3 SGCB TRRAP PARD3 PCDH1 ME3 SLC67A1 WIPF1

Column: 41598_2018_25357_MOESM4_ESM.xlsx-Pathway_database-Unnamed_1120
Caption: we queried the induced DE genes in the MSigDB database32. Nine of the top 1**5**  Supplementary table 5
Genes (16): TRAPPC4 TRAT1 PCDH11X TP63 SLC22A2 MECR TOR1A TSC1 PARK7 SLU7 PSMC5 SLC25A5 SGCD MBTPS2 RRH WNK1

Column: 41598_2018_25357_MOESM4_ESM.xlsx-Pathway_database-Unnamed_1121
Caption: we queried the induced DE genes in the MSigDB database32. Nine of the top 1**5**  Supplementary table 5
Genes (16): TRIM23 TREH SLC22A3 TSPYL2 TP73 PCBP4 SGCE PCDH12 RTN4RL1 WNK2 PSMD14 SMAD2 TP53 SLC26A1 MED22 MC1R

Column: 41598_2018_25357_MOESM4_ESM.xlsx-Pathway_database-Unnamed_1122
Caption: we queried the induced DE genes in the MSigDB database32. Nine of the top 1**5**  Supplementary table 5
Genes (16): SLC22A4 TRIM27 SLC26A2 TP53RK TRHDE RTN4RL2 SGCG TTF2 SMAD4 PCDH7 WNK3 PDAP1 PTBP1 MEN1 MC2R TPD52L1

Column: 41598_2018_25357_MOESM4_ESM.xlsx-Pathway_database-Unnamed_1123
Caption: we queried the induced DE genes in the MSigDB database32. Nine of the top 1**5**  Supplementary table 5
Genes (16): TRPC4AP TTK PTCH1 MC3R SGMS1 PDC METAP1 TPMT TP63 RXFP3 SLC22A6 TRHR WNK4 SLC26A4 SMARCA1 PCDH8

Column: 41598_2018_25357_MOESM4_ESM.xlsx-Pathway_database-Unnamed_1124
Caption: we queried the induced DE genes in the MSigDB database32. Nine of the top 1**5**  Supplementary table 5
Genes (16): TRIM27 PTEN MC4R WWP1 PDE11A TPP1 METAP1D SMARCA2 TTN SLC22A7 TRA2A PCDHA1 TRRAP SLC28A1 RYK SGMS2

Column: 41598_2018_25357_MOESM4_ESM.xlsx-Pathway_database-Unnamed_1125
Caption: we queried the induced DE genes in the MSigDB database32. Nine of the top 1**5**  Supplementary table 5
Genes (16): TPP2 PTF1A TSC1 TRIP6 METAP2 RYR1 MC5R WWP2 SLC28A2 SMARCA4 TRA2B PDE4A TUBD1 SLC22A8 SHMT1 PCDHA10

Column: 41598_2018_25357_MOESM4_ESM.xlsx-Pathway_database-Unnamed_1126
Caption: we queried the induced DE genes in the MSigDB database32. Nine of the top 1**5**  Supplementary table 5
Genes (16): SMARCA5 SLC29A1 SHMT2 MCHR1 SLC23A1 TSPYL2 MFN2 TRO PCDHA11 RYR2 TUBE1 TPPP PTGER3 TRAK1 PDE7B XPNPEP1

Column: 41598_2018_25357_MOESM4_ESM.xlsx-Pathway_database-Unnamed_1127
Caption: we queried the induced DE genes in the MSigDB database32. Nine of the top 1**5**  Supplementary table 5
Genes (16): PCDHA2 SLC29A2 SHROOM2 TTF2 PTGES3 TPST1 TRAPPC2 TUBG1 S1PR1 YARS1 TRPA1 SMARCAL1 PDE9A MICAL1 SLC23A2 MCL1

Column: 41598_2018_25357_MOESM4_ESM.xlsx-Pathway_database-Unnamed_1128
Caption: we queried the induced DE genes in the MSigDB database32. Nine of the top 1**5**  Supplementary table 5
Genes (16): SLC2A2 SMARCB1 TTK TRERF1 S1PR3 MCTP1 TRPC1 PDGFA TUBGCP2 SI TPST2 MINPP1 PTK2B YBX2 SLC24A1 PCDHA3

Column: 41598_2018_25357_MOESM4_ESM.xlsx-Pathway_database-Unnamed_1129
Caption: we queried the induced DE genes in the MSigDB database32. Nine of the top 1**5**  Supplementary table 5
Genes (16): SMARCC1 S1PR4 SLC25A11 PCDHA4 TREX2 TRPC3 TTN PDGFRA TPTE TUBGCP3 MCTP2 YES1 MIOX SLC17A5 SLC2A4 PTK6

Column: 41598_2018_25357_MOESM4_ESM.xlsx-Pathway_database-Unnamed_1130
Caption: we queried the induced DE genes in the MSigDB database32. Nine of the top 1**5**  Supplementary table 5
Genes (16): TUBD1 MIPEP SLC25A13 SMARCC2 TUBGCP4 PTMS SCARB1 MDGA1 TRAF1 SLC22A4 PCDHA5 TRIM22 PDGFRB SLC2A8 MAP3K20 TRPC5

Column: 41598_2018_25357_MOESM4_ESM.xlsx-Pathway_database-Unnamed_1131
Caption: we queried the induced DE genes in the MSigDB database32. Nine of the top 1**5**  Supplementary table 5
Genes (16): SLC25A14 ZFYVE9 TRIM24 SMARCD1 TUBGCP5 NIFK MEP1A SLC25A1 TUBE1 SLC30A3 PCDHA6 HACD1 SCARB2 PDIA2 TRAF2 TRPM1

Column: 41598_2018_25357_MOESM4_ESM.xlsx-Pathway_database-Unnamed_1132
Caption: we queried the induced DE genes in the MSigDB database32. Nine of the top 1**5**  Supplementary table 5
Genes (16): SMARCD2 TUBGCP6 SCN2B SLC30A5 TUBG1 SLC25A15 TRPM2 PCDHA7 MEP1B PTPN12 MLF1 SLC25A11 TRAF6 ZMPSTE24 PDIA3 TRIM27

Column: 41598_2018_25357_MOESM4_ESM.xlsx-Pathway_database-Unnamed_1133
Caption: we queried the induced DE genes in the MSigDB database32. Nine of the top 1**5**  Supplementary table 5
Genes (15): TRPV1 SMARCD3 MERTK TRIM28 TUSC3 SLC25A12 MLX TUBGCP2 SLC31A1 SCN3B PCDHA8 TRAF7 PDK1 PTPN13 SLC25A17

Column: 41598_2018_25357_MOESM4_ESM.xlsx-Pathway_database-Unnamed_1134
Caption: we queried the induced DE genes in the MSigDB database32. Nine of the top 1**5**  Supplementary table 5
Genes (15): SLC25A3 SMARCE1 TRAK1 PDPK1 TRPV2 PCDHAC1 MLYCD PTPN14 TUBGCP3 SLC31A2 MET TXNL4A SCN4B SLC25A13 TRIM29

Column: 41598_2018_25357_MOESM4_ESM.xlsx-Pathway_database-Unnamed_1135
Caption: we queried the induced DE genes in the MSigDB database32. Nine of the top 1**5**  Supplementary table 5
Genes (15): TUBGCP4 MELTF TRAT1 SMC1A TRPV5 SCNN1G PECAM1 SLC33A1 TRIP11 MOAP1 TYR PCDHAC2 SLC25A4 SLC25A14 PTPN18
